Paper: PMC4588133
Gene lists read by software from the paper's tables and supplementary files (Rummagene). Names were converted to human gene symbols, whatever the organism studied; row order is not kept.

Column: v2.xml-Table_1-Symbol
Genes (25): BEST1, CA4, CRX, FSCN2, GUCA1B, HK1, IMPDH1, KLHL7, NR2E3, NRL, PRPF3, PRPF31, PRPF4, PRPF6, PRPF8, PRPH2, RDH12, RHO, ROM1, RP1, RP9, RPE65, SEMA4A, SNRNP200, TOPORS

Column: v2.xml-Table_2-Gene
Genes (18): CRX, HK1, IMPDH1, KLHL7, NR2E3, NRL, PRPF3, PRPF31, PRPF8, PRPH2, RDH12, RHO, RP1, RP2, RPE65, RPGR, SNRNP200, TOPORS

Column: v2.xml-Table_3-Gene
Genes (8): HK1, IMPDH1, NR2E3, PRPF3, PRPH2, RHO, RP1, RPGR
